Gene lists read by software from the paper's tables and supplementary files (Rummagene). Names were converted to human gene symbols, whatever the organism studied; row order is not kept.

Genes (8): ABCC9, CLCN1, PHEX, POMT2, RAPSN, SCN2A, SETBP1, TREX1
Column: v1.xml-Table_4-Gene

Paper: PMC4211433
